Source: Rummagene, which extracts columns of genes from supplementary tables. Genes are given as human symbols even where the study used another organism, and not in the table's order.

Genes (22): MMP10, MMP13, SCGB3A1, KHDC1L, IL24, PPP1R1B, MMP3, CXCL11, MMP12, CA9, TFF3, ADAM12, KRT4, ISG15, S100A7A, DNAH17, CRISP3, CSAG3, IL11, ADH1B, FAM3B, PIGR
Column: 41598_2025_Article_33758.nxml-Table_1-Unnamed_1

Genes (26): PTPRN, MAGEA4, MAGEA6, GAGE12J, HTR2C, TRIML2, SPANXA1, MAGEA10, CT45A10, GAGE2A, MAGEA1, CT45A3, MAGEA11, SAGE1, CT45A1, MAGEC1, IGF2BP1, PAGE5, TMPRSS15, MAGEA9, SPANXD, SSX2B, MAGEA3, AMTN, XAGE1A, GAGE1
Column: 41598_2025_33758_MOESM1_ESM.pdf-1-Unnamed_1

Genes (40): GPR50, LHX5, CNGB1, PI15, LIN28B, CCL11, POTEF, NTMT2, LOC102723971, ZP4, COL22A1, CT45A8, LOC105375816, GRP, KRT82, CT45A2, HOXC11, HOXA9, FGG, GAGE12B, MAGEA9B, KLF17, GAGE13, MAGEA2B, DAZ4, SPANXB1, PAEP, GAST, CER1, CSF2, SOST, DAZ3, NETO1, CXCL6, BRDT, CTAG2, BEST2, XAGE1B, CSAG1, MAGEB2
Column: 41598_2025_33758_MOESM1_ESM.pdf-2-MAGEA2

Genes (28): SMR3B, OPRPN, TFF1, SCGB2A2, CIDEC, SCGB1D2, SLC13A2, KRTAP13-2, ADIPOQ, TTR, CST2, LPO, LRRC31, HMGCS2, PLIN1, CST4, BPIFB2, KRT36, MUC5B, LACRT, CAPN9, MUC19, C6orf58, ITLN1, KRT76, CLDN22, GP2, MUC7
Column: 41598_2025_33758_MOESM1_ESM.pdf-4-Unnamed_1

Genes (32): RBP4, CHRM1, CLCNKB, ENTPD8, BPIFB6, GRIA2, SCGB1D1, MYOC, DMBT1, LMAN1L, CST5, NPY5R, KRTAP13-1, ERN2, ELAPOR1, KRT85, DCT, SCGB2A1, TOX3, LRRC26, KLK1, TMEM213, HEPACAM, TRARG1, CSN3, ODAM, TSPAN8, SPDEF, DHRS7C, WIF1, FDCSP, KRT84
Column: 41598_2025_33758_MOESM1_ESM.pdf-5-SCGB3A1

Genes (15): IL11, KHDC1L, ISG15, CSAG3, MMP3, MMP10, IL24, CXCL11, S100A7A, MMP13, CA9, MMP1, ADAM12, DNAH17, MMP12
Column: 41598_2025_33758_MOESM1_ESM.pdf-11-Upregulated_genes

Genes (9): SCGB3A1, KRT4, TFF3, PIP, PPP1R1B, CRISP3, ADH1B, PIGR, FAM3B
Column: 41598_2025_33758_MOESM1_ESM.pdf-12-Downregulated_genes

Paper: PMC12852831
